Paper: PMC8901636
Source: Rummagene, which extracts columns of genes from supplementary tables. Genes are given as human symbols even where the study used another organism, and not in the table's order.

Column: 41408_2022_628_MOESM2_ESM.docx-1-Enzyme_IC50_nM
Caption: that informed consent was obtained from all subjects (clinical information is presented in Table S**1**)  Supplementary Table
Genes (5): JAK1, FLT3, JAK3, TYK2, JAK2
